Paper: PMC9597641
Gene lists read by software from the paper's tables and supplementary files (Rummagene). Names were converted to human gene symbols, whatever the organism studied; row order is not kept.

Column: DataSheet_1.docx-1-Gene
Caption: SYBR Green PCR Master Mix (Invitrogen, CA, USA). The primer sequences are listed in **Tables S1**  Click here for additional data file
Genes (9): BIRC3, CARD9, IKBKB, IL10, JUN, MYD88, NFKB1, NFKB2, NFKBIA
